Paper: PMC3669109
Gene lists read by software from the paper's tables and supplementary files (Rummagene). Names were converted to human gene symbols, whatever the organism studied; row order is not kept.

Column: 1471-2156-14-33.nxml--Unnamed_0
Caption: studies, or are in linkage disequilibrium (R2 > 0.2) with previously reported SNPs (Table **4**)  Replication of previously reported heterogeneity by sex in PAGEGeneSignificant heterogeneity in PAGE (phet < 0.05)BUD13GCKRLPLPLTPTRIB1No significant heterogeneity in PAGE (phet > 0.05)APOBCETPCILP2‡FADS1GALNT2LIPCLIPGLPL‡LPL†
Genes (11): GALNT2, APOB, LIPG, GCKR, CETP, TRIB1, LPL, LIPC, BUD13, FADS1, PLTP
